Paper: PMC7985919
Gene lists read by software from the paper's tables and supplementary files (Rummagene). Names were converted to human gene symbols, whatever the organism studied; row order is not kept.

Column: 43621_2021_Article_27.nxml--Households
Caption: were found to have exhaust fans, but chimneys were not found. For instance, the D**1**  Detailed data of air quality in the urban kitchen (Own compile)D12D13D8D3D2D6
Genes (5): ACKR2, DIO2, DIO3, UBA7, USE1
